Source: Rummagene, which extracts columns of genes from supplementary tables. Genes are given as human symbols even where the study used another organism, and not in the table's order.

Genes (8): CA4 FBN2 IL11RA MLC1 NCAPD2 PI16 RFC5 ZFP28
Column: fonc-14-1438851.nxml-Table_4-Exposure

Paper: PMC11570405
